Paper: PMC7256878
Gene lists read by software from the paper's tables and supplementary files (Rummagene). Names were converted to human gene symbols, whatever the organism studied; row order is not kept.

Column: fonc-10-00788.nxml--Gene
Caption: named hub genes. The general information of these 25 hub genes is displayed in **Table 1**  The 25 filtered genes through gene expression and methylation analysesSLC11A1TAL1PLOD2RAP1GAPLEPREL2ASNSALDH1L1ADD2BBOX1CTSEABATXKSLC6A3CYP7B1CYP4A11CA2XDHTNS1FTCDMIOXCYP4X1ACCN3PAHC5orf4CYP3A7
Genes (25): ABAT ADD2 ALDH1L1 ASIC3 ASNS BBOX1 CA2 CTSE CYP3A7 CYP4A11 CYP4X1 CYP7B1 FAXDC2 FTCD MIOX P3H3 PAH PLOD2 RAP1GAP SLC11A1 SLC6A3 TAL1 TNS1 XDH XK
